Paper: PMC11063242 (part 2 of 2)
Gene lists read by software from the paper's tables and supplementary files (Rummagene). Names were converted to human gene symbols, whatever the organism studied; row order is not kept.

Column: Table_1.xlsx-Supplementary_Table_2_WGCNA-NEG_C1
Genes (349): ABHD5 ABL2 ABTB3 ACSL4 ACTN1 ADAMTS12 ADAMTS6 ADM ADTRP AEN AHNAK AJUBA AMPD3 ANGPTL4 ANKRD13A ANKRD28 ANPEP AOX1 AP1M2 ARHGAP22 ARHGAP23 ARHGAP29 ARHGDIB ARMCX1 ASAP2 ASPH ATF5 ATL3 ATP13A3 ATP8B1 ATXN3 AXL B3GALT5 BCAR3 BEND7 BIN1 BIRC2 BIRC3 BMAL2 C11orf68 C12orf75 C1GALT1 C3orf18 C8orf48 C8orf88 CAMK2N1 CAMK4 CATSPER1 CCDC69 CCND1 CD163L1 CD274 CD68 CDC42EP2 CDK17 CEP250 CFL2 CMTM4 CNRIP1 COA8 COL13A1 CORO1C CPA4 CPNE7 CREB5 CSMD2 CTNNAL1 CXCL2 CXCL3 CXCL8 DDB2 DDI2 DGKA DGKG DHCR24 DHCR7 DLC1 DMKN DNAH11 DNER DOCK10 DPF3 DRAP1 DUSP7 DYSF E2F7 EBP ECE1 ELK3 ELOVL7 EML5 EMP1 ENPP1 EPB41L4B EPG5 EPS8L2 ERO1A ETS2 EVI2B FBXO27 FERMT1 FGD6 FHL2 FJX1 FKBP5 FLNB FOSL1 FOXC2 FOXD1 FRMD4A FRMD6 FST FXYD5 GADD45A GALNT12 GALNT7 GATA3 GDNF GDPD5 GNG12 GPR176 GSTO1 HBEGF HHAT HMGA2 HOMER3 HOPX HOXA1 HSF2BP IGF2BP2 IGF2BP3 IGFBP6 IL12A IL1B IL31RA IL4R INHBA INPP4B INSYN2B IRAK2 ITGB2 ITPR3 ITPRIP KCNK6 KCNMA1 KIAA1549L KIFC3 KLF4 KLF6 KRT7 LACTB LAMB3 LAMC2 LASP1 LIMS1 LIMS4 LPXN LRRFIP1 MACIR MAFF MAGI1 MAMLD1 MAP3K20 MAPKAP1 MAPKAPK3 MARCHF4 MB21D2 ME3 MEAK7 MECOM MED13L MGLL MLKL MME MMP1 MMP3 MNAT1 MOK MPP1 MPP4 MT1E MT2A MVP MYC MYH9 MYO1B MYOF NABP1 NALF1 NAV3 NCEH1 NEDD4L NEGR1 NEK7 NFE2L3 NIBAN2 NIPAL3 NKX3-1 NLRP1 NOCT NT5E NTM NTNG1 ODAD2 OSBP2 PALM2AKAP2 PAPPA PAWR PAX8 PBX3 PCLO PCNX4 PDLIM5 PERP PHACTR2 PHLDB2 PIEZO1 PINK1 PINLYP PKIA PLAC8 PLAG1 PLAU PLAUR PLCB4 PLEKHG3 PLEKHN1 PPP1R13L PPP1R15A PPP1R1C PPP4R4 PRDM8 PRKAA2 PSG5 PTPN21 PTPN22 PTPRF PTX3 PXN RAB11FIP1 RAB15 RAB3B RAB8B RAET1E RAPGEF2 RAPGEF3 RASSF5 RASSF8 RDH11 REPS2 RGMB RGPD6 RIN1 RND3 ROBO3 RRAS2 RTN1 S1PR1 SAMD12 SAMD4A SAV1 SBSN SCN2A SCN8A SDC4 SEMA7A SEPTIN10 SERINC2 SERPINB7 SERPINE1 SH2B3 SH2D5 SH3RF1 SIGLEC15 SIPA1L3 SIRPB1 SLC16A7 SLC20A1 SLC25A37 SLC35E4 SLC37A2 SLC39A14 SLC43A3 SLCO4A1 SLFN13 SMURF2 SNPH SP100 SPCS3 SPHK1 SPTLC2 SPTLC3 SRGN SSR3 STARD13 STARD8 STEAP2 STK39 STPG1 SYNE3 SYTL3 TACC1 TACC2 TBC1D2B TBXA2R TFPI TFPI2 TGFBR2 TGM2 TM4SF1 TMEM158 TMEM171 TMEM185B TMEM200A TMEM237 TMEM255B TMEM51 TMEM71 TNFAIP3 TNFAIP8 TNNT1 TOR4A TRABD2A TRIO TRPC4 TSPAN5 TTC7B TUBB6 UAP1 UBASH3B UBE2E3 UGCG UQCC1 USP53 VAT1L VCL VDR VEPH1 WNT5B WNT7B WT1 XRRA1 YAP1 YARS1 ZBTB38 ZDHHC2 ZMAT1 ZNF215 ZNF699

Column: Table_1.xlsx-Supplementary_Table_2_WGCNA-POS_C2
Genes (292): ABHD5 ABL2 ABTB3 ACSL4 ACTN1 ADAMTS12 ADAMTS6 ADM ADTRP AEN AHNAK AMPD3 ANGPTL4 ANKRD13A ANKRD28 ANPEP AOX1 ARHGAP22 ARHGAP23 ARMCX1 ASAP2 ASPH ATF5 ATL3 ATP13A3 ATP8B1 ATXN3 AXL B3GALT5 BCAR3 BIN1 BIRC2 BIRC3 BMAL2 C11orf68 C12orf75 C1GALT1 C3orf18 C8orf48 C8orf88 CAMK2N1 CAMK4 CATSPER1 CCDC69 CCND1 CD163L1 CD274 CD68 CDC42EP2 CDK17 CEP250 CFL2 CNRIP1 COA8 COL13A1 CORO1C CPA4 CPNE7 CREB5 CSMD2 CTNNAL1 CXCL2 CXCL3 CXCL8 DDB2 DDI2 DGKA DGKG DLC1 DNAH11 DNER DOCK10 DPF3 DRAP1 DUSP7 E2F7 ECE1 ELK3 EMP1 ENPP1 EPB41L4B EPG5 ERO1A ETS2 EVI2B FHL2 FJX1 FOSL1 FOXC2 FOXD1 FRMD4A FRMD6 FST FXYD5 GADD45A GALNT12 GALNT7 GDNF GNG12 GPR176 GSTO1 HBEGF HMGA2 HOMER3 HOPX IGF2BP2 IGF2BP3 IGFBP6 IL12A IL1B IL31RA INHBA INPP4B INSYN2B IRAK2 ITPR3 ITPRIP KCNMA1 KIAA1549L KIFC3 KLF4 KLF6 LAMB3 LASP1 LIMS1 LIMS4 LPXN LRRFIP1 MACIR MAFF MAGI1 MAMLD1 MAP3K20 MAPKAP1 MAPKAPK3 MARCHF4 MB21D2 MEAK7 MECOM MED13L MGLL MLKL MME MMP1 MMP3 MNAT1 MOK MPP1 MPP4 MT1E MT2A MVP MYC MYH9 MYO1B MYOF NABP1 NALF1 NAV3 NCEH1 NEDD4L NEGR1 NEK7 NIBAN2 NIPAL3 NKX3-1 NLRP1 NT5E NTM NTNG1 OSBP2 PALM2AKAP2 PAPPA PAX8 PBX3 PCLO PCNX4 PDLIM5 PERP PHACTR2 PIEZO1 PINK1 PINLYP PKIA PLAG1 PLAU PLAUR PLCB4 PLEKHN1 PPP1R15A PPP4R4 PRDM8 PSG5 PTPN21 PTPN22 PTX3 PXN RAB3B RAB8B RAET1E RAPGEF2 RAPGEF3 RASSF8 RDH11 RGMB RGPD6 RIN1 RND3 ROBO3 RRAS2 SAMD4A SAV1 SBSN SCN2A SCN8A SDC4 SEMA7A SEPTIN10 SERPINB7 SERPINE1 SH2B3 SH2D5 SH3RF1 SIGLEC15 SIPA1L3 SIRPB1 SLC16A7 SLC20A1 SLC25A37 SLC35E4 SLC37A2 SLC39A14 SLC43A3 SLCO4A1 SMURF2 SNPH SP100 SPCS3 SPHK1 SPTLC2 SPTLC3 SRGN SSR3 STARD13 STARD8 STEAP2 STK39 STPG1 SYNE3 SYTL3 TACC1 TACC2 TBC1D2B TBXA2R TFPI TFPI2 TGFBR2 TM4SF1 TMEM158 TMEM171 TMEM185B TMEM200A TMEM237 TMEM255B TMEM51 TMEM71 TNFAIP3 TNFAIP8 TNNT1 TRABD2A TRIO TRPC4 TSPAN5 TTC7B TUBB6 UAP1 UBASH3B UBE2E3 UQCC1 USP53 VAT1L VCL VDR VEPH1 WNT5B WNT7B XRRA1 YAP1 YARS1 ZBTB38 ZNF215 ZNF699

Column: Table_1.xlsx-Supplementary_Table_2_WGCNA-NEG_C2
Genes (2063): A1BG AASS ABAT ABCA2 ABCA3 ABCA7 ABCB6 ABCB9 ABCC3 ABCC6 ABHD12 ABHD4 ABI3BP ABLIM1 ABTB1 ACAP3 ACCS ACE ACKR3 ACOT11 ACP6 ACSL5 ACSS3 ACTA2 ACTG2 ADAM12 ADAM19 ADAM9 ADAMTS10 ADAMTS13 ADAMTS15 ADAMTS9 ADARB1 ADCY1 ADCY7 ADD2 ADD3 ADGRB2 ADGRG1 ADGRL1 ADORA1 ADPRH ADRA1B ADRA1D AFAP1 AFDN AFF3 AGAP9 AGPAT4 AGR2 AGT AGTPBP1 AHDC1 AIF1L AJM1 AK3 AKAP17A AKAP5 AKAP9 AKR1B1 AKR1B10 AKR1C2 AKR1C3 ALDH1B1 ALDH3A2 ALDH3B1 ALDH5A1 ALG14 ALOX5AP ALPK2 AMH AMIGO1 AMOT AMOTL2 AMT ANK1 ANK2 ANK3 ANKLE2 ANKRD13B ANKRD52 ANKRD6 ANKRD7 ANKS1B ANO8 ANTKMT ANXA1 ANXA2R AOPEP AP1G2 AP1S2 AP3B2 APBB2 APCDD1 APLP1 APOBEC3G APOL1 APOL3 APOL6 AQP1 AQP3 AR ARF5 ARFGEF3 ARGLU1 ARHGAP31 ARHGAP33 ARHGEF10L ARHGEF17 ARHGEF26 ARHGEF3 ARHGEF37 ARHGEF4 ARHGEF6 ARID5B ARL10 ARL6IP5 ARL8A ARMCX3 ARNT2 ARRB1 ARRDC3 ARRDC4 ARSD ARSJ ARSL AS3MT ASAH1 ASAP3 ASB9 ASGR1 ASIC1 ASIC3 ASS1 ATF3 ATF6B ATG16L2 ATL1 ATOSA ATOSB ATP11C ATP1B1 ATP2B4 ATP6AP1 ATP6AP2 ATP6V0A1 ATP6V0E2 ATP6V1E2 ATP6V1F ATP9A ATRNL1 AUTS2 AXIN2 B2M B4GALNT3 B4GALNT4 B4GALT1 B4GALT5 B9D2 BAALC BAG1 BAHCC1 BAMBI BATF2 BAZ1B BBS2 BCAM BCAR1 BCL2 BCL3 BCL6 BCL9 BDH2 BDKRB2 BEAN1 BEX2 BEX3 BFSP1 BHLHE40 BICD1 BIN3 BIVM BLMH BLTP3A BMF BMP1 BMP4 BMPR1B BOC BPGM BRICD5 BRME1 BRSK1 BSCL2 BST1 BST2 BTBD19 BTBD3 BTG2 BTN2A2 BTN3A1 BTN3A2 BTN3A3 C10orf143 C16orf86 C1GALT1C1L C1QL1 C1QTNF1 C1QTNF6 C1R C1RL C1S C1orf122 C1orf198 C1orf226 C21orf58 C21orf91 C2orf81 C2orf92 C3 C4A C4B C5 C5orf46 C6orf141 C6orf52 C7orf57 C8orf58 C8orf82 C9orf72 CA11 CA13 CA5B CAAP1 CAB39L CABCOCO1 CACFD1 CACNA2D1 CACNA2D3 CACNG4 CADM1 CADM4 CALCOCO1 CALD1 CALU CAMK2D CAMKK1 CAND2 CAP2 CAPN5 CAPS CARD16 CARD6 CARMIL1 CASD1 CASP1 CASP7 CASTOR2 CBR3 CBR4 CBX2 CBX4 CBX8 CCDC102B CCDC136 CCDC14 CCDC146 CCDC149 CCDC159 CCDC180 CCDC188 CCDC191 CCDC200 CCDC24 CCDC28B CCDC40 CCDC57 CCDC74A CCDC74B CCDC78 CCDC85C CCDC89 CCL2 CCN1 CCN2 CCNL1 CCNL2 CCPG1 CCZ1 CD276 CD302 CD37 CD47 CD70 CD81 CD83 CD9 CD99 CD99L2 CDC42EP3 CDC42EP4 CDH2 CDH4 CDH6 CDK10 CDK11A CDK14 CDK19 CDK20 CDK2AP1 CDK6 CDKN2C CDO1 CDON CDR2L CEBPD CELF2 CELSR2 CEMIP CEMIP2 CEND1 CEP112 CEP126 CES2 CFAP119 CFAP263 CFAP300 CFAP410 CFAP44 CFAP69 CFAP91 CFB CFD CFH CFI CGNL1 CHFR CHGB CHI3L1 CHI3L2 CHN1 CHPF CHPF2 CHRDL1 CHRM3 CHRNB1 CHST1 CHST12 CHST14 CHST2 CHST3 CIART CIB2 CILK1 CIMAP3 CISH CKB CLCN2 CLCN3 CLCN4 CLDN15 CLEC2B CLIP2 CLIP3 CLIP4 CLU CLYBL CMPK2 CMTM8 CNIH3 CNKSR3 CNN1 CNN2 CNN3 CNPY4 CNTNAP3 CNTNAP3B COBLL1 COL11A1 COL14A1 COL18A1 COL21A1 COL4A5 COL4A6 COL5A2 COL6A1 COL6A2 COL8A2 COL9A2 COL9A3 COLGALT1 COLGALT2 COLQ COQ8A CORO2A CORO2B CORO6 CPD CPE CPEB1 CPEB2 CPLANE2 CPM CPQ CRACR2B CRAT CREBBP CREG1 CRELD1 CRIM1 CRIP2 CRISPLD1 CRMP1 CROCC CROT CRYAB CRYL1 CSAD CSF1 CSRNP3 CSRP2 CST3 CTH CTSF CTSO CTSS CTXN1 CX3CL1 CXADR CXCL14 CXCL16 CXXC5 CYB561 CYB5D2 CYB5R2 CYBRD1 CYFIP2 CYP27A1 CYP2U1 CYP39A1 CYP4V2 CYREN CYRIA CYSRT1 CYTH3 DAB2IP DACT3 DAG1 DAPK1 DAPK2 DBN1 DBNDD1 DCAF12 DCLK1 DCLK2 DDAH1 DDAH2 DDIT4L DDO DDR1 DDR2 DDX60 DDX60L DECR2 DENND11 DENND2A DENND2B DENND4C DEPTOR DGKD DGKQ DGLUCY DHRS12 DHRSX DHX58 DIP2C DIPK1B DIRAS1 DIXDC1 DKK3 DLG3 DLG4 DLX2 DLX5 DMD DMPK DMRTA2 DMTF1 DMTN DNAAF11 DNAJC12 DNAJC22 DNALI1 DNASE1 DNHD1 DNM1 DNM3 DNMT3A DOCK3 DOK1 DOK3 DOK4 DOK5 DOT1L DPP7 DPYD DPYSL2 DPYSL3 DPYSL4 DRC4 DRD2 DSTN DTNA DTX3L DUSP8 DYNC1I1 DYNC2I1 DYNLT1 DYNLT2B DYRK1B DZIP1 E2F5 EBF4 EDIL3 EDN1 EEIG1 EFEMP1 EFHC1 EFHD1 EFNA1 EFNB1 EFNB2 EFNB3 EFR3A EFR3B EGF EGFL7 EGFL8 EGLN3 EGR1 EHBP1 EIF4E3 EIF4EBP3 ELL2 ELMO1 ELMOD1 ELN EMC10 EME2 EML1 EMP2 EN1 EN2 ENAH ENC1 ENDOD1 ENHO ENKD1 ENOX1 ENPP4 EPB41L1 EPDR1 EPHA3 EPHA4 EPHB4 EPHX1 EPHX2 EPS8 EPSTI1 ERAP1 ERO1B ERV3-1 ETNK2 EVA1B EVA1C EVC2 EXTL3 EYA4 F8 FADS2 FAF1 FAIM2 FAM110B FAM124A FAM131B FAM13C FAM149A FAM169A FAM171B FAM174A FAM184A FAM187A FAM219A FAM221A FAM222A FAM228B FAM229A FAM241B FAM3C FAM78B FAM8A1 FANK1 FARP1 FAS FASTK FAT1 FAXC FAXDC2 FBF1 FBLN1 FBXL19 FBXL8 FBXO17 FBXO32 FBXO41 FBXO44 FCGRT FCSK FEZ1 FGF1 FGF12 FGFR2 FGFR3 FGFRL1 FHIP1A FHL1 FHOD1 FIBCD1 FIGN FKBP1B FKBP9 FLNA FLRT3 FLT3LG FMC1 FMN2 FMNL1 FN3K FNBP1 FNDC10 FNDC4 FNDC5 FOCAD FOLR1 FOS FOSB FOXC1 FOXN3 FOXO1 FOXRED2 FRMD5 FRY FSBP FSD1 FUCA2 FURIN FUZ FYN FZD1 GAA GAB2 GABARAPL1 GABBR1 GAD1 GADD45B GAL3ST4 GALNT10 GALNT11 GALNT2 GALNT5 GAP43 GAREM1 GARNL3 GAS1 GAS6 GASK1B GATM GBP2 GBP4 GBP5 GCLC GEM GFPT2 GFRA1 GGA1 GGACT GGT1 GGT7 GIMAP2 GINM1 GIPR GJA1 GKAP1 GLB1L GLDC GLI3 GLI4 GLIPR2 GLIS2 GLIS3 GLMP GLRB GMPR GNAI1 GNAQ GNAZ GNB3 GNG2 GNG7 GNRH1 GOLGA8B GOLGA8N GOLGA8O GOLM1 GOLM2 GORAB GPC1 GPC2 GPC4 GPC6 GPCPD1 GPD2 GPER1 GPI GPM6A GPM6B GPNMB GPR137B GPR153 GPR155 GPR161 GPR162 GPRASP2 GPRC5B GPRC5C GPSM1 GPX3 GRAMD2B GRAMD4 GRB10 GRIK2 GSAP GSDMB GSDMD GSE1 GSN GSTA4 GSTK1 GSTM2 GSTM3 GSTM4 GTF2IRD2 GTF2IRD2B GUCY1B1 GUSB GYG2 H1-5 H1-8 H2AC18 H2AC19 H2AC6 H2BC21 H3-4 H3C10 H3C6 H4C14 H4C15 H6PD HAGHL HAPLN3 HAS3 HAUS6 HBP1 HDAC5 HDAC9 HEATR1 HEBP2 HECA HECW1 HELZ2 HERC5 HERC6 HES1 HES6 HEXD HEXIM2 HEY1 HHIPL2 HIP1 HIPK2 HIVEP3 HKDC1 HLCS HMGN5 HOGA1 HOOK2 HOXA3 HOXA6 HOXD10 HOXD11 HOXD13 HOXD3 HOXD4 HOXD9 HR HRCT1 HS3ST3B1 HS6ST1 HSBP1 HSD11B1L HSF4 HSPA12A HSPB1 HSPB6 HTRA1 HYCC1 ICA1 ICA1L ICAM1 ID1 ID2 ID3 ID4 IDH2 IDNK IDO1 IDS IDUA IER2 IER5L IFFO2 IFI16 IFI27 IFI30 IFI35 IFI44 IFI44L IFI6 IFIH1 IFIT1 IFIT2 IFITM1 IFITM10 IFITM2 IFITM3 IFRD1 IFT74 IGDCC4 IGFBP2 IGFBP5 IGFBP7 IGSF3 IGSF8 IGSF9B IKZF2 IL13RA2 IL15RA IL17D IL17RD IL18 IL18BP IL1RAP IL20RB IL6R IL7R ILDR2 IMMP2L INAFM1 INF2 ING4 INSIG1 IQCE IQCK IQSEC1 IQSEC2 IRF1 IRF2BPL IRF5 IRF9 IRS2 ISG15 ISG20 ISLR ISYNA1 ITGA7 ITGAE ITGAV ITGB4 ITGB8 ITGBL1 ITIH4 ITM2B ITPK1 ITPKB ITPR1 JAG1 JAKMIP2 JAKMIP3 JAM3 JMJD8 JOSD2 JPH2 JUN JUNB JUND KANK1 KANK2 KANSL1L KAT2A KATNAL2 KAZN KCNAB3 KCND1 KCNE4 KCNH1 KCTD1 KCTD14 KCTD7 KCTD9 KDM6B KHDRBS3 KHK KIAA1614 KIAA1671 KIF13B KIF3C KIF5A KIF7 KIFAP3 KIFC2 KIRREL3 KLF2 KLF9 KLHDC8B KLHDC9 KLHL13 KLHL17 KLHL21 KLHL24 KLHL29 KLHL3 KLHL9 KMT2D KRABD3 KRIT1 KSR1 LAMA5 LAMB2 LAMP2 LAPTM5 LARGE1 LAT LAYN LBH LCAT LCOR LCTL LDLRAD4 LEF1 LENG8 LEPR LGALS3BP LGALS9 LGALSL LHFPL6 LHX9 LIMCH1 LIMD2 LIMS2 LIN7B LIPG LLGL2 LMBRD1 LMF1 LMLN LMNA LMNTD2 LNP1 LONRF1 LONRF2 LOXL3 LOXL4 LPAR6 LPL LRATD2 LRCH2 LRFN1 LRIG1 LRIG3 LRP3 LRP4 LRPAP1 LRRC14 LRRC27 LRRC37A2 LRRC37A3 LRRC49 LRRC75A LRRC75B LRRC8A LRRN3 LSAMP LTB4R LTBP3 LY6E LY6G5C LY96 LYNX1 LYPD1 LYPD6 LYRM9 LZTFL1 LZTS1 LZTS2 LZTS3 MAB21L1 MAF MAFG MAGED2 MAGED4 MAGED4B MAGEE1 MAGI2 MALT1 MAMDC2 MAMDC4 MAML2 MAN1B1 MAN1C1 MAN2A1 MAN2A2 MANSC1 MAP10 MAP1A MAP1B MAP1LC3A MAP2 MAP3K1 MAP6 MAP9 MAPK10 MAPK8IP2 MAPK8IP3 MAPRE3 MARCHF1 MARCHF3 MARCKSL1 MATCAP1 MATCAP2 MATN2 MBNL2 MBNL3 MC1R MCAM MCAT MCC MDGA1 MEF2C MEGF8 MEGF9 MEIS1 MEIS3 METRN METRNL MEX3D MFAP5 MFGE8 MFSD12 MFSD2A MFSD6 MGAT2 MGAT4A MGAT5 MGP MGST2 MIB2 MICAL1 MICALL2 MID1IP1 MIMS2 MINDY1 MINDY4 MITF MKRN3 MLLT11 MLLT3 MLXIP MMP15 MMP24 MMP7 MNMIP1 MORC4 MORN1 MOXD1 MPDZ MPP2 MPP3 MR1 MRC2 MRI1 MRNIP MROH8 MRPL41 MRPS6 MRTFA MSH5 MSI2 MST1 MTAP MTARC2 MTCL3 MTHFR MTMR11 MTMR2 MTSS2 MTURN MTUS1 MUC1 MUC12 MVB12B MX1 MX2 MXD4 MXRA5 MXRA7 MYEF2 MYH10 MYL5 MYL9 MYLIP MYO10 MYO15B MYO18A MYO1C MYO5B MYORG MYZAP MZF1 MZT2A N4BP2L1 NAALADL2 NACAD NACC2 NAIP NAPEPLD NATD1 NBEA NBEAL2 NBPF9 NCOA7 NCS1 NDE1 NDP NDRG2 NDRG4 NEBL NEDD9 NEIL1 NEK11 NEK6 NES NEU1 NEURL1B NF1 NFATC1 NFE2L1 NFIB NFIC NFIX NFKBIA NFKBIZ NGEF NHERF1 NHERF2 NHSL1 NICN1 NICOL1 NID1 NIM1K NINJ1 NISCH NKTR NKX2-2 NLGN1 NLRC5 NMB NME5 NMI NMNAT3 NMRK1 NMU NOMO3 NOS1AP NOTCH1 NOTCH3 NOTUM NOVA1 NPAS1 NPAS3 NPDC1 NPEPL1 NPIPB12 NPIPB4 NPIPB5 NR2F1 NR4A1 NRBP2 NRCAM NRG2 NRP2 NRXN3 NT5C3B NT5DC3 NT5M NTN1 NTN4 NTRK3 NUAK1 NUAK2 NUCB1 NUCB2 NUCKS1 NUDT4 NUDT4B NUFIP2 NUMBL NUP210 NXPE3 OAS1 OAS2 OAS3 OASL OBSL1 ODAD3 OGDHL OGFRL1 OLFM1 OLFM2 OLFML2A OPLAH OPTN ORAI2 ORAI3 OSBPL10 OSBPL3 OSBPL6 OSBPL7 OSBPL9 OSCP1 OXTR P2RX4 P2RX7 P3H2 P3H4 P4HTM PABIR2 PABIR3 PABPC1L PAK6 PALLD PALM PALMD PAM PAN2 PAPLN PAQR6 PARD3B PARD6A PARP10 PARP12 PARP14 PARP8 PARP9 PATJ PAX6 PAX9 PBX1 PBXIP1 PCBP4 PCDH9 PCDHAC2 PCDHB10 PCDHB14 PCDHB16 PCDHB7 PCDHB9 PCDHGB2 PCDHGB7 PCDHGC3 PCED1A PCMTD1 PCMTD2 PCSK1 PCSK1N PCSK4 PCSK5 PCSK7 PCYOX1L PCYT1B PDE1C PDE4B PDE4DIP PDE9A PDGFA PDIA4 PDLIM2 PDLIM3 PDP1 PDPR PDXK PDZD2 PDZD4 PDZRN3 PEA15 PEAK1 PEDS1 PEG10 PELI1 PELI2 PEX11G PFKFB3 PGAP1 PGBD5 PGF PGM2L1 PGM3 PGRMC1 PHEX PHF11 PHKA1 PHLPP1 PIANP PIERCE1 PIERCE2 PIEZO2 PIGZ PIK3IP1 PIK3R1 PIK3R3 PILRB PIM2 PITPNM2 PKD1 PKP2 PLA2G4C PLA2G6 PLAAT3 PLAAT4 PLCB1 PLCD1 PLCD3 PLCD4 PLCE1 PLCXD1 PLD3 PLD6 PLEKHA4 PLEKHA7 PLEKHB1 PLEKHG1 PLEKHG2 PLEKHG4B PLEKHG5 PLEKHH2 PLEKHH3 PLEKHM1 PLK2 PLOD3 PLPP1 PLPP6 PLPP7 PLPPR2 PLS3 PLSCR1 PLTP PLXDC2 PLXNA2 PLXNA3 PLXNA4 PLXNB1 PLXNB3 PLXND1 PMP22 PNISR PNMA8A PNPLA2 PNRC1 PODXL2 POFUT2 POGLUT2 POLR2J2 POLR2J3 POMZP3 PON2 POPDC1 POU3F2 POU6F1 PPARGC1A PPFIA2 PPFIA3 PPFIBP1 PPFIBP2 PPIB PPIC PPM1E PPP1R12B PPP1R26 PPP1R3F PPP1R9A PPP2R2B PPP2R3B PPT2 PRDX4 PRICKLE1 PRICKLE2 PRKAR2B PRKD1 PROS1 PRPH PRR5L PRR7 PRRT1 PRRT2 PRRT3 PRRX1 PRSS23 PRSS35 PRSS53 PRUNE2 PSD4 PSIP1 PSMB8 PSMB9 PSME2 PSORS1C1 PTAR1 PTCH1 PTGFRN PTHLH PTK7 PTN PTPRB PTPRD PTPRE PTPRJ PTPRR PTPRS PTTG1IP PXYLP1 PYGB QKI QTGAL RAB11FIP3 RAB11FIP4 RAB26 RAB29 RAB31 RAB36 RAB39B RAB40B RAB42 RAB43 RAB4A RAB6B RAB9A RAB9B RADX RAI14 RALGAPA2 RALGDS RALGPS1 RAMP1 RAMP2 RAPGEF1 RAPH1 RARB RARRES2 RASA3 RASA4 RASA4B RASAL2 RASGRP3 RASL10B RASSF2 RBL2 RBM24 RBM38 RBM47 RBMS2 RBMS3 RBP1 RBPMS2 RCAN1 RCAN2 RCN3 RCOR2 RDH10 RDH5 RDX REC8 RECK REEP1 REEP2 RELL2 REPIN1 RERE RFLNB RFX2 RFX5 RGL1 RGPD5 RGS12 RGS14 RGS2 RGS4 RGS7 RHBDD2 RHBDL1 RHBDL2 RHBDL3 RHOB RHOBTB1 RHOJ RHOT2 RHPN1 RHPN2 RIGI RIPOR2 RMDN2 RNASEL RNASET2 RND2 RNF112 RNF130 RNF14 RNF144B RNF150 RNF157 RNF175 RNF182 RNF19A RNF208 RNF217 RNF24 RNF44 ROM1 RPS6KA2 RRAD RRAGA RRAGB RRAGD RRM2B RSAD2 RSRP1 RTL5 RTL8C RTP4 RUFY3 RUNX1 RUNX1T1 RXRA SAA1 SALL1 SALL2 SALL4 SAMD11 SAMD14 SAMD5 SAMD9 SAMD9L SAMHD1 SAP30 SAPCD1 SAT1 SAT2 SBNO2 SC5D SCAMP5 SCARA3 SCARB1 SCARF2 SCD5 SCHIP1 SCML1 SCN4B SCN9A SCNN1A SCNN1D SCPEP1 SDC2 SDK1 SDSL SEC31B SECISBP2L SEL1L3 SELENBP1 SELENOP SEMA3A SEMA3B SEMA3C SEMA3F SEMA4B SEMA4C SEMA6C SEPTIN3 SEPTIN4 SEPTIN5 SEPTIN9 SERINC1 SERINC5 SERPINA1 SERPINI1 SERTAD4 SESN3 SETBP1 SEZ6L2 SFI1 SFRP4 SGCE SGSH SH3BGR SH3BGRL SH3BP2 SH3PXD2B SH3YL1 SHC2 SHC4 SHROOM1 SHROOM3 SHROOM4 SIAE SIDT2 SIPA1L1 SIX5 SLC12A4 SLC12A5 SLC12A7 SLC12A8 SLC15A3 SLC16A1 SLC16A4 SLC16A9 SLC18B1 SLC22A17 SLC22A23 SLC25A18 SLC25A23 SLC25A25 SLC25A27 SLC25A29 SLC25A4 SLC26A11 SLC26A6 SLC27A1 SLC27A3 SLC29A4 SLC2A10 SLC2A12 SLC2A8 SLC33A2 SLC37A1 SLC37A3 SLC38A10 SLC40A1 SLC43A2 SLC45A1 SLC46A1 SLC46A3 SLC47A1 SLC48A1 SLC4A3 SLC4A4 SLC4A8 SLC5A3 SLC66A3 SLC9A5 SLC9D1 SLCO3A1 SLIT2 SLIT3 SLPI SMAD1 SMAD6 SMAD9 SMARCD3 SMCO4 SMIM10 SMIM14 SMIM19 SMIM30 SMKR1 SMO SMPD1 SMPDL3A SNN SNRPN SNTA1 SNURF SNX10 SNX19 SNX30 SOCS3 SOCS7 SOD2 SORBS1 SORBS2 SORL1 SORT1 SOX13 SOX2 SOX4 SOX5 SOX9 SPACA6 SPACA9 SPATA13 SPATA6 SPDYE2 SPECC1 SPEF2 SPEG SPIN2B SPIRE2 SPON2 SPP1 SPRED3 SQOR SQSTM1 SRC SRCAP SRR SSBP2 SSH1 SSX2IP ST6GALNAC2 STAG3 STARD3 STAT2 STAT5A STAT5B STIM1 STIM2 STK17A STK32A STK33 STK36 STK38L STMN3 STMP1 STOM STRBP STXBP5 STXBP6 SULF2 SUMF2 SUN2 SUSD1 SUSD4 SV2A SVIP SYBU SYNE1 SYNGAP1 SYNGR2 SYNPO SYT11 SYTL5 TAB2 TAGLN3 TANC1 TANC2 TAP1 TAPBPL TBC1D16 TBC1D19 TBC1D3L TBX2 TCEA3 TCEAL7 TCF3 TCF4 TCF7L1 TCIM TCN2 TCP11L2 TDO2 TDRD7 TDRKH TDRP TEAD3 TENM2 TET3 TEX9 TFEB TGFA TGFB1 TGFB3 TGFBR1 THBS3 THEMIS2 THRA THSD1 TIAM1 TIAM2 TIGD7 TIMP2 TIPE3 TK2 TLE2 TLE3 TLE4 TLR3 TLR4 TM4SF18 TM7SF2 TM7SF3 TMCC2 TMEFF2 TMEM106B TMEM107 TMEM117 TMEM121 TMEM130 TMEM140 TMEM150C TMEM160 TMEM161B TMEM164 TMEM17 TMEM170B TMEM198 TMEM200C TMEM220 TMEM229B TMEM231 TMEM255A TMEM38A TMEM45A TMEM47 TMEM50B TMEM59L TMEM64 TMEM8B TMEM91 TMEM94 TMOD1 TMOD2 TMSB4X TMT1A TMTC1 TMTC2 TMTC4 TMX4 TNFAIP2 TNFRSF11B TNFRSF19 TNFRSF25 TNFRSF9 TNFSF10 TNFSF12 TNFSF13 TNIK TNRC6C TNS3 TNXB TOM1L2 TOX TP53INP1 TP53INP2 TP73 TPCN1 TPD52 TPD52L1 TPMT TPPP3 TPST1 TRADD TRAF1 TRANK1 TRAPPC6A TRIB2 TRIM2 TRIM22 TRIM47 TRIM73 TRIM9 TRO TRPS1 TSHZ2 TSPAN15 TSPAN18 TSPAN2 TSPAN33 TSPAN9 TSPYL4 TTC13 TTC28 TTLL1 TTLL3 TTYH3 TUB TUBA1A TUBB2A TUBB2B TUBB4A TUBG2 TULP4 TWIST1 TXNIP U2AF1L4 UBA7 UBALD1 UBE2H UBE2L6 UFSP1 UGGT2 ULK1 ULK2 UNC13B UNC5C UNKL UPF3A UPK3BL1 UPK3BL2 UPP1 USP18 USP49 UST UTP14C VAMP5 VANGL2 VCAM1 VCAN VGLL4 VIM VLDLR VMAC VSNL1 VSTM2L VWA5A VXN WBP2 WDR18 WDR19 WDR27 WDR31 WDR35 WDR90 WDR91 WFS1 WHRN WWC1 WWC2 WWC3 WWTR1 XAF1 XPC YJEFN3 YPEL2 YPEL3 ZBED1 ZBED6 ZBTB10 ZBTB18 ZBTB43 ZBTB46 ZC3H12A ZC3HAV1L ZC4H2 ZDBF2 ZDHHC1 ZDHHC14 ZDHHC21 ZDHHC9 ZFAND5 ZFHX4 ZFP28 ZFP3 ZFP30 ZFP36 ZFP36L2 ZHX2 ZIC1 ZIC4 ZIC5 ZIK1 ZMAT3 ZNF117 ZNF132 ZNF140 ZNF229 ZNF253 ZNF266 ZNF302 ZNF311 ZNF320 ZNF334 ZNF347 ZNF354C ZNF382 ZNF415 ZNF418 ZNF425 ZNF436 ZNF439 ZNF461 ZNF462 ZNF471 ZNF491 ZNF493 ZNF501 ZNF502 ZNF503 ZNF506 ZNF512B ZNF513 ZNF516 ZNF528 ZNF529 ZNF577 ZNF582 ZNF585A ZNF585B ZNF596 ZNF605 ZNF608 ZNF610 ZNF626 ZNF630 ZNF649 ZNF660 ZNF665 ZNF667 ZNF671 ZNF677 ZNF680 ZNF69 ZNF713 ZNF736 ZNF737 ZNF74 ZNF772 ZNF775 ZNF783 ZNF793 ZNF814 ZNF827 ZNF844 ZNF853 ZNF862 ZNF879 ZNF880 ZNF888 ZNF91 ZNF92 ZNF93 ZNFX1 ZNHIT1 ZSCAN12 ZSCAN16 ZSCAN18 ZSCAN31 ZSWIM4

Column: Table_1.xlsx-Supplementary_Table_2_WGCNA-POS_C3
Genes (203): ACTA2 ACTG2 ADAM19 ADAM9 ADAMTS9 ADPRH AFAP1 AKAP5 ALDH1B1 AMOTL2 APBB2 APCDD1 ARHGAP31 ARL10 ARSJ AXIN2 BAHCC1 BCL2 BCL6 BMP4 C1orf198 CALD1 CALU CAMK2D CBR3 CCDC85C CCN1 CCN2 CDC42EP3 CDK2AP1 CDK6 CDKN2C CEBPD CEMIP CHST14 CILK1 CNN1 CNN2 CNN3 COBLL1 COL14A1 CPM CRIM1 CSRP2 CYTH3 DACT3 DDAH1 DDAH2 DENND2A DKK3 DLX5 DMRTA2 DSTN DUSP8 EDIL3 EDN1 ENOX1 EPHB4 EXTL3 FAF1 FARP1 FAT1 FGF1 FHL1 FIBCD1 FLNA FMN2 FNBP1 FNDC10 FOXN3 FOXRED2 FYN GAD1 GADD45B GAL3ST4 GALNT5 GAS1 GAS6 GLI3 GNG2 GPC6 GPR153 GRIK2 GSN HAPLN3 HYCC1 IDH2 IGFBP7 IL7R JPH2 KAZN KCNH1 KIRREL3 LARGE1 LAYN LBH LHFPL6 LHX9 LIMD2 LIMS2 LOXL3 LZTS1 MAGED4 MAGED4B MARCHF3 MARCKSL1 MATN2 MCAM MEF2C MEIS1 MFGE8 MTMR2 NAALADL2 NCS1 NFATC1 NKX2-2 NRBP2 NRXN3 NTN4 NUAK1 OLFM1 OLFM2 OSBPL10 OXTR PALLD PAX6 PDE4B PDGFA PDXK PDZRN3 PEA15 PEAK1 PLCB1 PLK2 PLOD3 PLXNA2 PMP22 PPFIBP1 PRKD1 PRR5L PRSS23 PXYLP1 QKI RAB6B RAI14 RAMP2 RAPH1 RBMS2 RBMS3 RCAN1 RCN3 RECK RFLNB RFX2 RNF144B RNF150 RPS6KA2 RRAGA RUNX1T1 SAP30 SC5D SCARF2 SCN9A SDC2 SERTAD4 SETBP1 SHC2 SIPA1L1 SLC22A17 SLC4A4 SMCO4 SNRPN SNURF STIM1 STXBP6 TCF7L1 TEAD3 TENM2 TLE2 TLE4 TMEM47 TOX TPMT TRO TTC28 TUBB2A VIM WWC2 XPC ZFP28 ZFP30 ZFP36L2 ZMAT3 ZNF320 ZNF418 ZNF503 ZNF516 ZNF660 ZNF665 ZNF772 ZNF827 ZNF888 ZSCAN12

Column: Table_1.xlsx-Supplementary_Table_2_WGCNA-NEG_C3
Genes (35): AKR1C1 ATOH8 CEBPB COL7A1 DLX1 ETFB FAM20C FBXW10B FGF13 FOXF1 FOXF2 GNG11 HCN2 HPCAL1 KIAA0930 KYNU LIMK1 NQO1 PFKFB4 PHLDA1 PRXL2B PTMS RASL11A SEMA6D SLC6A6 SNX21 SOBP ST3GAL1 STC1 STK32C TBXAS1 TUBB3 UCN2 ZFYVE28 ZMIZ1

Column: Table_1.xlsx-Supplementary_Table_3_SIG-C1
Genes (50): ABCA7 ABCB6 AKR1B10 AKR1C1 AKR1C2 AKR1C3 ALDH3A2 ARHGEF37 BCL9 BOC C1R C1S CAPS CROT DGKD DGKQ EFHD1 EPHX1 FAM20C FBXW10B FGFRL1 GCLC HS6ST1 IFITM10 IGFBP5 JAKMIP3 KANK1 MAPRE3 NFIX NQO1 NUDT4 PIK3R1 PLCD3 PLEKHB1 PLPP1 RASL11A ROM1 SAT1 SCHIP1 SEC31B SEPTIN4 SERINC5 SH3BP2 SHROOM1 SLC2A12 SLC47A1 SPON2 TBXAS1 TNS3 UNC5C

Column: Table_1.xlsx-Supplementary_Table_3_SIG-C2
Genes (45): ABHD5 ADTRP ATL3 BMAL2 C11orf68 CDC42EP2 CEP250 CPNE7 CTNNAL1 CXCL2 CXCL3 CXCL8 DDB2 DNER DRAP1 E2F7 EMP1 FJX1 FOSL1 GSTO1 IL1B IRAK2 ITPRIP LAMB3 MAPKAPK3 MMP3 MPP4 MT2A OSBP2 PBX3 PERP PTPN22 PTX3 PXN RND3 SBSN SERPINB7 SH2D5 SIGLEC15 SLC35E4 SPTLC3 TMEM158 VEPH1 XRRA1 ZBTB38

Column: Table_1.xlsx-Supplementary_Table_3_SIG-C3
Genes (9): ALDH1B1 C1orf198 FGF1 HAPLN3 LHX9 MATN2 NUAK1 RCN3 RNF144B
